Source: Rummagene, which extracts columns of genes from supplementary tables. Genes are given as human symbols even where the study used another organism, and not in the table's order.

Genes (38): WIF1 FZD2 PPP2R5C TCF7L1 VANGL1 MAP2K6 WNT5A KREMEN1 TCF3 SMAD1 PPP3CA CCND3 FZD5 ACVR2B RARG DCN CCND2 WNT4 APPL1 PPP2R5A DVL3 DKK2 SP1 CDKN2A COL1A2 GNAO1 IKBKG RUNX3 JUN WNT6 FN1 IRAK2 SOX2 WNT5B CAMK2D PIK3R1 CDC42 LEF1
Column: srep42899-s3.xls-mRNA_primers-Table_S3_Primers_for_mRNAs_used_in_this_study
Caption: Supplementary Dataset 3

Genes (45): TGFBR1 ZFYVE9 MAP3K7 NRAS BMPR1B ACVR2A TGFBR2 HRAS HNF4A RNF111 SMURF1 MRAS INHA PMEPA1 BMPR1A TAB1 HOXC9 MAPK1 TLX2 SMAD4 INHBC MAP2K6 VDR TFE3 EP300 SMAD5 SMAD7 CREBBP MAPK13 ACVR1B SOS1 SMAD9 GRB2 ACVR1C ACVR2B MAP2K4 KRAS MAPK14 MAPK3 ACVR1 TRAF6 INHBB SMAD3 SMAD2 SERPINE1
Column: srep42899-s1.xls-7_down_miRNAs_148_genes-TGF-_β_Signaling_45
Caption: Supplementary Dataset 1

Genes (75): FZD3 GNAO1 SMO ACVR1C ACVR1 EP300 TCF3 PPP2R5B PIN1 PPP2CB WNT7B TGFBR2 WNT3A AKT3 DKKL1 CTNNB1 CD44 PPARD TGFBR1 NR5A2 APC KREMEN1 FZD7 APC2 CSNK2A1 TP53 FZD4 SOX7 CREBBP DKK2 TCF4 SOX13 APPL2 CSNK1G1 PPP2R2C CDKN2A NLK SFRP5 SOX8 ACVR2A PPP2R5C WNT6 SFRP1 CSNK1D HNF1A RARA CDH5 SFRP2 FZD9 PTPA ACVR1B SRC SOX11 BCL9 RUVBL2 CDH1 LRP6 TGFBR3 LRP1 SOX12 TAB1 SFRP4 WNT16 MAP3K7 MARK2 MDM2 DVL3 PPP2R2A TCF7L1 SOX1 DVL2 RARG BTRC GSK3B ACVR2B
Column: srep42899-s1.xls-7_down_miRNAs_148_genes-Wnt_-β_catenin_Signaling_75
Caption: Supplementary Dataset 1

Genes (28): IRAK4 TAB1 PPARA TLR6 MAP4K4 TRAF4 IL36B IRAK2 EIF2AK2 IRAK3 TLR5 MAP3K14 IL1A TOLLIP MAP2K4 TRAF6 MAP2K6 MAPK1 MAPK13 ELK1 TNF TICAM2 MYD88 IRAK1 SIGIRR TRAF1 MAP3K7 MAPK14
Column: srep42899-s1.xls-7_down_miRNAs_148_genes-Toll-like_Receptor_Signaling_28
Caption: Supplementary Dataset 1

Genes (55): ACVR1 TRAF6 PMEPA1 SMAD1 ACVR1C MAPK11 SMURF2 SKI RNF111 GRB2 SMAD5 TGFBR2 MAPK3 BMPR1A RAF1 TLX2 SERPINE1 TGFB2 BMPR1B RRAS TGFBR1 ACVR2A RUNX2 MAPK14 SMURF1 NODAL PITX2 SOS2 MAPK13 MAP2K1 CDC42 JUN HDAC1 SMAD7 MRAS ZNF423 MAP2K3 MAPK9 ZFYVE9 BMPR2 BCL2 ACVR2B SMAD3 KRAS BMP7 INHBB INHBA HNF4A SMAD4 RUNX3 SMAD2 SOS1 MAPK1 HOXC9 MAP2K4
Column: srep42899-s1.xls-10_up_miRNAs_178_gene-TGF-β_Signaling_55
Caption: Supplementary Dataset 1

Genes (91): GNAO1 WNT2B WNT5A CSNK1E TGFBR1 NR5A2 TP53 FRZB MYC SOX9 LEF1 FZD1 FZD5 TCF3 CTNNB1 CDKN2A TGFBR3 SRC GJA1 SOX11 PPP2CA FZD6 ACVR1 SOX17 FZD2 ACVR1C UBC SOX7 WNT7B FZD4 HDAC1 WNT5B CSNK2A1 CSNK1G3 DKK1 PPP2R5A TLE4 APC2 WNT16 CSNK1G1 JUN ACVR2B MARK2 FZD3 WNT9B WNT4 TCF4 H2BW2 APPL1 CDH2 LRP6 RARB WNT8B AXIN2 AKT3 SOX4 WNT10A BMPR2 PPP2R3A CDH1 SOX6 KREMEN1 TGFB2 BCL9 PPP2R1A GSK3B BTRC SOX5 DVL1 RARG PTPA PPP2R5C DKK2 WIF1 ACVR2A CCND1 TGFBR2 WNT3A SOX2 CSNK1A1 SOX12 PPP2CB CDH12 WNT7A FZD10 WNT1 PPP2R2A HNF1A SOX13 PPM1L PPP2R1B
Column: srep42899-s1.xls-10_up_miRNAs_178_gene-wnt_signaling_91
Caption: Supplementary Dataset 1

Genes (32): MAPK14 IL1RN TLR7 NFKBIA TLR1 CHUK PPARA IRAK4 TNFAIP3 IL1A IRAK2 IL12A TICAM2 IL1B MAPK11 MAPK1 TNF MAP4K4 MAP3K14 TAB2 MAP3K1 JUN MAP2K3 IKBKB TRAF6 MAPK13 TIRAP IL36RN IL36B MAP2K4 TLR4 UBC
Column: srep42899-s1.xls-10_up_miRNAs_178_gene-Toll_like_receptor_32
Caption: Supplementary Dataset 1

Paper: PMC5314349 (part 2 of 2)
